Source: Rummagene, which extracts columns of genes from supplementary tables. Genes are given as human symbols even where the study used another organism, and not in the table's order.

Genes (265): ABCA10, ABTB3, ADAM20, ADISSP, AKNAD1, ANKMY2, ANKRD36, AP3S2, ARHGEF35, ARK2N, ARL13A, ARPC5L, ATP10D, ATP9B, BBLN, BEND5, BTF3L4, C10orf105, C12orf71, C19orf53, C1orf50, C20orf173, C2orf15, C4orf36, C4orf50, CALHM3, CALML4, CAPN12, CASKIN1, CBLN3, CC2D2B, CCDC102A, CCDC137, CCDC146, CCDC57, CCNJL, CDC42SE1, CEP76, CIMAP1C, CLIP4, CLMB, CNNM1, COMTD1, CORO2B, CTAGE9, CWC25, DENND10, DEPDC7, DHRSX, DNAH9, DNAJC21, ECHDC3, EFCAB10, EFCAB3, EID3, EML3, FAM131B, FAM133B, FAM135A, FAM153A, FAM169A, FAM53B, FAM78A, FAM81A, FBXO34, FBXW10B, FNDC7, FRMD8, GAL3ST4, GASK1A, GDAP1L1, GDPD4, GKAP1, GPR153, GSG1, GTSF1L, GXYLT2, H2AC7, HEATR5A, HEATR5B, HECTD3, HNRNPA1L2, IFFO2, IL40, INO80C, INO80D, IQCE, ISG20L2, KANK4, KBTBD2, KCTD18, KIAA1328, KIAA1958, KLHDC8A, KNDC1, KRABD5, LGALS9C, LHFPL2, LINGO4, LNP1, LRRC24, LRRC37B, MACF1, MALL, MANSC1, MAP6D1, MAP7D2, MEGF6, MIER3, MRPL16, MRPL22, MRPL32, MRPL34, MRPL45, MYOZ3, N4BP2L1, NAA38, NEURL3, NFXL1, NHLRC3, NKAIN1, NPEPL1, NRIP2, NSMCE1, NUDT7, NUDT8, ODAD4, OR13D1, OR2A4, OR2A7, PACRGL, PCDHGA12, PDZRN4, PHLDB3, PIGX, PLEKHH3, PLEKHJ1, PMS2, POU5F2, PPIAL4G, PPP1R12C, PRB1, PRICKLE4, PRRT4, PUSL1, PWWP2A, PWWP2B, RASL11A, REDIC1, RFX8, RNF130, SAMD11, SASH3, SDR42E1, SEC22C, SEL1L3, SERF1A, SERTAD4, SH3TC1, SIRAL1, SLC25A41, SLC35E1, SLC35E4, SLC35F5, SLC61A1, SLC67A2, SLC7A6OS, SNAP47, SPATA9, SPDYE3, SPEF2, SPIN2A, SPINK2, SSBP4, ST8SIA5, SYNRG, TADA1, TAFA5, TBC1D12, TBC1D19, TM6SF1, TMC7, TMED4, TMED7, TMEM101, TMEM128, TMEM139, TMEM144, TMEM205, TMEM229B, TMEM41A, TMEM63B, TMEM63C, TMEM87A, TMTC4, TNRC18, TOMM40L, TRIM74, TRPT1, TSEN34, TSLIG3C, TSPAN10, TTC23, TTC38, TYW1B, TYW3, UQCC6, VMA21, WDR31, WDR49, WDSUB1, XKR5, ZBED2, ZC3HAV1L, ZGLP1, ZNF101, ZNF107, ZNF114, ZNF138, ZNF14, ZNF221, ZNF222, ZNF234, ZNF235, ZNF248, ZNF250, ZNF253, ZNF273, ZNF280D, ZNF333, ZNF431, ZNF439, ZNF440, ZNF445, ZNF461, ZNF491, ZNF492, ZNF493, ZNF511, ZNF514, ZNF532, ZNF534, ZNF548, ZNF554, ZNF555, ZNF559, ZNF566, ZNF57, ZNF627, ZNF648, ZNF672, ZNF676, ZNF689, ZNF697, ZNF700, ZNF721, ZNF763, ZNF785, ZNF804A, ZNF835, ZNF853, ZNF860, ZSCAN12, ZSCAN2, ZSCAN23
Column: pone.0296029.s014.xlsx-OS-Acute_Myeloid_Leukemia-Gene

Genes (1184): AARSD1, ABCA10, ABHD14A, ABHD15, ABTB2, ACBD7, ADAM20, ADAT3, ADIG, AFG2B, AGAP4, AHDC1, AIRIM, AKNAD1, ALKBH6, ALLC, ALPK3, AMIGO3, AMZ1, ANAPC16, ANKRD13B, ANKRD16, ANKRD24, ANKRD35, AP3S2, AP4S1, APCDD1L, APOBEC4, APOL4, ARGFX, ARHGAP23, ARHGAP28, ARHGEF35, ARK2C, ARL5C, ARL9, ARMC2, ARSJ, ASB1, ASB12, ASB13, ASB5, ASB6, ASB8, ASPHD2, ATAD3C, ATF7IP2, ATP10B, ATP10D, ATXN7L3B, B3GNT9, BANF2, BEND4, BEND7, BET1, BIVM, BRD10, BTBD17, BTBD18, BTBD19, C10orf105, C10orf120, C10orf53, C10orf62, C10orf67, C10orf88, C11orf21, C11orf24, C11orf68, C11orf71, C11orf87, C12orf43, C12orf60, C12orf76, C14orf132, C14orf93, C16orf46, C16orf54, C16orf86, C17orf100, C17orf58, C17orf78, C18orf32, C19orf44, C19orf47, C19orf53, C1QL1, C1orf105, C1orf159, C1orf162, C1orf174, C1orf198, C1orf53, C1orf54, C1orf74, C20orf203, C21orf58, C22orf15, C22orf39, C2CD2, C2orf66, C2orf78, C2orf80, C2orf81, C3orf38, C4orf33, C4orf36, C4orf46, C5orf22, C5orf34, C6orf118, C6orf132, C6orf136, C6orf141, C6orf15, C6orf163, C6orf47, C6orf62, C7orf25, C7orf33, C7orf57, C8orf48, C8orf76, C9orf40, C9orf85, CACNG5, CACNG6, CALHM2, CASKIN1, CASKIN2, CATSPERB, CBLN3, CCDC102A, CCDC107, CCDC122, CCDC126, CCDC137, CCDC138, CCDC146, CCDC148, CCDC15, CCDC150, CCDC152, CCDC160, CCDC18, CCDC24, CCDC30, CCDC33, CCDC57, CCDC60, CCDC61, CCDC69, CCDC77, CCDC81, CCDC85A, CCDC87, CCDC9, CCNJL, CCNYL1, CDC42SE1, CDHR4, CDRT4, CFAP107, CFAP141, CFAP144, CFAP184, CFAP20DC, CFAP68, CFAP90, CFAP92, CFAP95, CFAP96, CGB7, CGRRF1, CHCHD7, CIBAR2, CIMAP1C, CIMIP2B, CIMIP2C, CIMIP5, CIMIP6, CIROZ, CIRSR, CLDN20, CLEC18B, CLEC2L, CLUL1, CLXN, CNPY1, CNPY4, COL28A1, CORO2B, CPN2, CR1L, CRACD, CREG2, CRYBG3, CRYGA, CT45A6, CTAGE6, CTAGE9, CWF19L2, CXorf65, CXorf66, CYB561D1, CYB5D1, CYB5R5, CYLC1, CYS1, DBNDD1, DCAF12L2, DCAF15, DCAF16, DCAF4L1, DCAF5, DCAKD, DCDC2B, DCP1B, DCTN6, DDX51, DDX60L, DENND10, DHRS12, DHRS13, DHRS7B, DHRSX, DHX37, DHX40, DIPK2B, DMRTB1, DNAAF8, DNAAF9, DNAH9, DNAI3, DNAI4, DNAI7, DNAJC16, DNAJC18, DNAJC21, DNTTIP2, DOCK11, DPH3, DRC12, DRC2, DTHD1, DUSP21, DYNLT5, DZIP1L, ECHDC2, ECHDC3, ECM2, ECT2L, EDDM3A, EDDM3B, EFCAB10, EFCAB3, EFCAB5, EFCAB7, EFHB, EHBP1L1, EID3, ELFN2, EML3, EML5, ENDOD1, EPCIP, EPM2AIP1, ERICH1, ESPNL, FAABTP, FADS6, FAHD2B, FAM114A2, FAM117A, FAM117B, FAM120AOS, FAM124B, FAM131C, FAM13C, FAM149B1, FAM161B, FAM163B, FAM168B, FAM169A, FAM171A1, FAM171B, FAM174C, FAM177A1, FAM177B, FAM178B, FAM180B, FAM181A, FAM181B, FAM184B, FAM186B, FAM43B, FAM78B, FAM81A, FAM81B, FAM86B1, FAM86B2, FBLL1, FBXL12, FBXL16, FBXL22, FBXO34, FBXO48, FBXW9, FCGR2C, FCHSD1, FDXACB1, FHAD1, FHIP2A, FIMP1, FIRRM, FNDC7, FRMD8, FRRS1, FRYL, FSAF1, FSD1L, FSTL4, GAL3ST4, GARIN1B, GARRE1, GAS2L2, GASK1A, GDAP1L1, GDPD4, GK3, GLB1L, GLT1D1, GML, GNG10, GOLGA8F, GOLT1A, GPATCH8, GPBP1L1, GPN2, GPR141, GPR156, GPR157, GPR19, GPR21, GPR82, GRAMD1C, GRIP2, GRTP1, GSG1, GTF3C5, GTSF1L, GXYLT1, H1-6, H2AC14, H2AC6, H2BC13, H2BC14, H2BC17, H2BC18, HDDC2, HDHD3, HEATR4, HECTD3, HHIPL2, HINT3, HIRIP3, HMSD, HNRNPA1L2, HOATZ, HPDL, HS3ST6, HSBP1L1, HYCC2, IER5L, IFI27L2, IGFL1, IGFL2, IGFL3, IGFL4, IGSF21, ILDR2, IMP4, INO80D, IQCC, IQCH, IQCK, IQUB, ISM2, ISOC1, ISY1, ITPRID1, ITPRIPL1, ITPRIPL2, JAKMIP3, KANK3, KANK4, KATNIP, KBTBD11, KBTBD12, KBTBD2, KBTBD4, KBTBD6, KCNK7, KCTD14, KCTD18, KCTD19, KHDC1L, KHNYN, KIAA0040, KIAA0513, KIAA0753, KIAA1143, KIAA1614, KIAA1671, KIAA1755, KLC4, KLHDC7A, KLHDC8A, KLHL13, KLHL23, KLHL26, KLHL28, KLHL32, KLHL33, KLHL35, KLHL4, KLHL5, KLRG2, KRABD5, KRT32, KRT33A, KRT36, KRTCAP3, KTI12, LCA5L, LCE1C, LCE1E, LCE5A, LCNL1, LCTL, LDAF1, LDLRAD2, LEKR1, LENG9, LGALS9B, LGALS9C, LHFPL2, LHFPL4, LINGO3, LIX1L, LNP1, LRCH2, LRGUK, LRIT2, LRRC18, LRRC2, LRRC20, LRRC27, LRRC28, LRRC36, LRRC37A2, LRRC37A3, LRRC37B, LRRC42, LRRC43, LRRC46, LRRC49, LRRC58, LRRC61, LRRC66, LRRC69, LRRCC1, LRRIQ1, LRRIQ3, LRRN4CL, LRTM2, LUZP2, LYLDT1, LYRM2, LYSMD1, LYSMD3, MACF1, MAGEF1, MAK16, MANSC1, MATCAP1, MATCAP2, MATN4, MBOAT1, MDH1B, MDN1, MED10, MEGF11, MEGF6, METTL8, METTL9, MEX3D, MFAP3L, MFSD1, MFSD11, MFSD6L, MIOS, MLLT6, MORN2, MORN3, MORN4, MPP4, MPPED1, MRFAP1L1, MRO, MRPL22, MRPL24, MRPL30, MRPL32, MRPL43, MRPL45, MRPL46, MRPL52, MRPS15, MRPS17, MRPS28, MRPS31, MS4A14, MSMP, MTMR11, MTX3, MXRA7, MXRA8, MYADML2, MYOZ3, NALF1, NBPF14, NECAP2, NEURL3, NHSL3, NIPAL2, NKAIN1, NKAIN4, NKG7, NKPD1, NLRP8, NOL10, NOMO2, NOMO3, NOP16, NPEPL1, NRK, NRN1L, NSMCE1, NSMCE4A, NSUN7, NT5DC3, NUDT13, NUDT19, NUDT7, NUDT8, NUP62CL, NWD1, NXPH3, ODAD4, ODF2L, OR10AD1, OR10AG1, OR10K1, OR10T2, OR10V1, OR11A1, OR12D2, OR13A1, OR14C36, OR1A1, OR1J1, OR1J4, OR2A7, OR2AE1, OR2B6, OR2L13, OR2T35, OR2W1, OR4C13, OR4D10, OR4F21, OR4F5, OR4M2, OR4N4, OR51B4, OR51Q1, OR51T1, OR52K1, OR52K2, OR52N4, OR52W1, OR56B4, OR5B12, OR5K1, OR5K2, OR5W2, OR6C70, OR6K2, OR7A5, OR8H2, OR8H3, OR8K1, ORMDL2, OTOS, PABIR2, PABPC4L, PABPC5, PAMR1, PCDHA4, PCDHB1, PCDHB11, PCDHB12, PCDHB13, PCDHB14, PCDHB16, PCDHB7, PCDHB8, PCDHB9, PCDHGA12, PCDHGA9, PCDHGB3, PCDHGB7, PDIK1L, PDZD9, PGAP6, PGBD2, PGBD4, PGBD5, PGCKA1, PHLDB3, PHTF1, PHYHIPL, PIH1D2, PIRT, PKHD1L1, PLBD1, PLCXD2, PLEKHG4B, PLEKHO2, PLGLB2, PLSCR2, PM20D2, PNLIPRP3, PODNL1, POGLUT3, POLR1F, POM121C, PPDPF, PPIL6, PPM1J, PPP1R16A, PPP1R3D, PPP1R3E, PPP4R4, PRAMEF5, PRDM7, PRELID2, PRMT2IP, PRPF38B, PRR3, PRSS37, PSKH2, PSME3IP1, PTAR1, PTCD1, PTH2, PTPDC1, PUSL1, PWWP2A, PWWP2B, PWWP3B, QNG1, QRICH1, QRICH2, QSER1, R3HCC1, R3HDM2, RAB42, RABEPK, RAD9B, RAI2, RALGAPA2, RANBP6, RAPGEFL1, RASA2, RASGEF1C, RASL10B, RBM42, RBM43, RBM4B, RDH14, RERGL, RETSAT, RFESD, RFPL4B, RFTN2, RFX7, RFX8, RHBDL1, RHBDL3, RIBC1, RIBC2, RLIG1, RNASE10, RNF113B, RNF122, RNF130, RNF149, RNF150, RNF215, RNF44, RNFT1, RNFT2, RPF1, RPRD2, RPS6KL1, RPUSD4, RRM2, RSAD1, RSPH10B2, RUMY2, RUMY4, RUNDC3A, RWDD2A, S1PR3, SAGE1, SAMD10, SAMD11, SAMD5, SANBR, SASH3, SBK2, SCML4, SCRN2, SCRT2, SEC31B, SEL1L3, SEPHS2, SERF1A, SERP2, SFT2D2, SFXN2, SH3BGRL2, SH3YL1, SHISA6, SHROOM1, SIGLEC16, SIPA1L1, SIRPB2, SIRPD, SLC12A9, SLC16A5, SLC22A15, SLC25A30, SLC25A35, SLC25A39, SLC25A40, SLC25A41, SLC25A44, SLC25A45, SLC2A7, SLC35A4, SLC35B3, SLC35E1, SLC35E3, SLC35F5, SLC35H1, SLC37A3, SLC38A10, SLC38A11, SLC38A12, SLC38A6, SLC46A2, SLC4A1AP, SLC5A12, SLC61A1, SLC66A3, SLC67A2, SLC6A16, SLC7A6OS, SLC9D1, SLFN13, SLFNL1, SLITRK4, SMIM43, SNAP47, SNAPC2, SNN, SNTN, SNURF, SNX22, SNX32, SP140L, SP5, SP9, SPAG17, SPATA1, SPATA2L, SPATA3, SPATA31G1, SPATS1, SPATS2, SPDYE2, SPDYE3, SPDYE5, SPDYE6, SPEF1, SPHKAP, SPINK8, SPINT3, SPMIP3, SPMIP4, SPMIP5, SPOCD1, SPRR2D, SPRR2F, SRRM3, SSBP4, ST8SIA5, STK11IP, SURF2, SUSD1, SUSD3, SUSD5, SVOPL, SYCE1L, SYNRG, SYT15, TAF1D, TAFA3, TAFA5, TANC1, TBC1D12, TBC1D19, TBC1D2B, TBC1D8B, TBL3, TCEAL2, TCEAL3, TCEAL4, TCEAL5, TCEAL8, TCEANC, TCP11L1, TCP11L2, TDRD12, TEX261, TEX55, THAP10, THNSL1, THUMPD3, TIGD1, TIGD3, TIGD4, TIMCC, TIMM17B, TIPE1, TLCD3B, TLCD5, TM2D2, TM4SF19, TM9SF1, TMC3, TMC4, TMCO2, TMCO4, TMED4, TMED5, TMED6, TMED7, TMED8, TMEM106C, TMEM114, TMEM121, TMEM131, TMEM132B, TMEM135, TMEM138, TMEM140, TMEM151B, TMEM154, TMEM156, TMEM161A, TMEM168, TMEM169, TMEM170B, TMEM179, TMEM179B, TMEM182, TMEM185B, TMEM190, TMEM196, TMEM205, TMEM207, TMEM209, TMEM212, TMEM213, TMEM214, TMEM217, TMEM220, TMEM26, TMEM39B, TMEM44, TMEM50A, TMEM50B, TMEM51, TMEM53, TMEM54, TMEM60, TMEM61, TMEM63B, TMEM63C, TMEM64, TMEM65, TMEM69, TMEM71, TMEM87A, TMEM87B, TMEM92, TMEM9B, TMPRSS7, TMTC3, TP53I13, TPPP2, TPRG1, TRAM1L1, TRANK1, TRAPPC14, TRIM61, TRIM67, TRIM77, TRMT2B, TRUB2, TSEN34, TSGA10IP, TSPAN10, TSPAN11, TSPAN17, TSPAN19, TSPY2, TSPYL4, TSPYL6, TSSC4, TSTD1, TTC16, TTC22, TTC23, TTC27, TTC29, TTC32, TTC38, TTC39A, TTLL1, TUBA4B, TUBAL3, TXNDC16, UBL4B, UBQLNL, UBTFL1, UBXN10, UFSP1, USP54, UTP14C, VCF2, VCX3B, VHLL, VMAC, VPS13D, VPS35L, VSIG10L, VSTM2B, VWA3B, VWA5B1, VWC2, VWC2L, VWDE, WDR24, WDR25, WDR38, WDR53, WDR5B, WDR86, WDR87, WDR89, WDR90, WDR93, WFDC3, WIPF3, XAGE3, XG, XKR7, XKR9, YIF1A, YIPF2, YJU2, YLPM1, YPEL4, ZBED2, ZBED5, ZBTB3, ZBTB34, ZBTB44, ZBTB47, ZC3HAV1L, ZCCHC18, ZCCHC24, ZCCHC3, ZCCHC9, ZCWPW2, ZDHHC1, ZDHHC12, ZDHHC18, ZDHHC22, ZDHHC24, ZFP2, ZFP30, ZFP62, ZFR2, ZMYM1, ZMYND12, ZNF101, ZNF134, ZNF142, ZNF155, ZNF17, ZNF18, ZNF180, ZNF195, ZNF197, ZNF20, ZNF200, ZNF211, ZNF212, ZNF221, ZNF222, ZNF226, ZNF232, ZNF234, ZNF235, ZNF248, ZNF25, ZNF250, ZNF256, ZNF260, ZNF264, ZNF273, ZNF275, ZNF276, ZNF28, ZNF280B, ZNF283, ZNF284, ZNF311, ZNF319, ZNF32, ZNF324, ZNF33B, ZNF34, ZNF345, ZNF347, ZNF354B, ZNF383, ZNF385D, ZNF394, ZNF416, ZNF417, ZNF425, ZNF432, ZNF439, ZNF445, ZNF45, ZNF461, ZNF468, ZNF470, ZNF474, ZNF480, ZNF485, ZNF486, ZNF493, ZNF497, ZNF510, ZNF511, ZNF518A, ZNF518B, ZNF525, ZNF526, ZNF527, ZNF528, ZNF530, ZNF534, ZNF541, ZNF543, ZNF544, ZNF546, ZNF547, ZNF548, ZNF549, ZNF550, ZNF551, ZNF552, ZNF557, ZNF558, ZNF561, ZNF566, ZNF567, ZNF568, ZNF571, ZNF572, ZNF573, ZNF575, ZNF578, ZNF584, ZNF585A, ZNF585B, ZNF599, ZNF600, ZNF607, ZNF609, ZNF611, ZNF613, ZNF615, ZNF616, ZNF618, ZNF619, ZNF624, ZNF648, ZNF662, ZNF665, ZNF684, ZNF691, ZNF700, ZNF701, ZNF705D, ZNF716, ZNF735, ZNF737, ZNF749, ZNF75A, ZNF761, ZNF765, ZNF766, ZNF773, ZNF776, ZNF780A, ZNF784, ZNF785, ZNF787, ZNF790, ZNF791, ZNF799, ZNF80, ZNF800, ZNF804A, ZNF805, ZNF808, ZNF821, ZNF827, ZNF829, ZNF83, ZNF830, ZNF837, ZNF839, ZNF84, ZNF841, ZNF843, ZNF845, ZNF853, ZNF860, ZNF878, ZNF98, ZNF99, ZNFX1, ZNG1B, ZNRD2, ZSCAN10, ZSCAN18, ZSCAN2, ZSCAN20, ZSCAN22, ZSCAN29, ZSCAN5A, ZSWIM3, ZXDB
Column: pone.0296029.s014.xlsx-OS-Brain_Lower_Grade_Glioma-Gene

Genes (470): AADACL3, ABCA10, ACSM4, ACTRT1, ACTRT2, ADAM18, ADAT3, ADISSP, AGBL1, AIRIM, AMIGO3, ANKRD13B, ANKRD33, ANKRD7, APOL5, AQP12B, ARGFX, ARHGAP28, ARMC2, ARMCX6, ARPC5L, ASB6, ATF7IP2, B3GNT9, BAGE, BBLN, BTF3L4, C10orf53, C10orf88, C11orf16, C11orf21, C12orf56, C16orf54, C19orf25, C1orf159, C1orf216, C1orf52, C20orf96, C3orf62, C4orf17, C4orf46, C5orf34, C5orf58, CALHM3, CAPSL, CASKIN1, CCDC127, CCDC137, CCDC138, CCDC142, CCDC144A, CCDC146, CCDC24, CCDC42, CCDC43, CCDC69, CCDC77, CCNJL, CCT8L2, CDHR4, CDRT15, CEP15, CFAP96, CGB2, CGRRF1, CLEC2L, CNBD1, CNOT10, CNPY4, COMMD2, COMMD8, COX8C, CPN2, CSTPP1, CT45A2, CT45A6, CT47A1, CTAGE6, CYB5D1, DCAF16, DCAF4L1, DCAF4L2, DCAF8L1, DCHS2, DCP1B, DDTL, DDX55, DEPDC7, DHRS1, DHRS12, DHRS13, DHX37, DHX57, DNAJC18, DNAJC5G, DNTTIP2, DOLPP1, DPRX, DUXA, DZIP1L, ECHDC2, ECM2, EFCAB3, EFHB, EID3, FAM149A, FAM167B, FAM171A2, FAM185A, FAM24B, FAM47A, FAM90A1, FBXO16, FBXO30, FER1L5, FERRY3, FHIP2A, FIRRM, FNBP4, FRMD1, FSD1L, GAGE1, GAGE12J, GAGE2A, GAGE2B, GAGE2D, GAGE2E, GARIN2, GARNL3, GJD4, GLB1L3, GML, GOLGA6L6, GOT1L1, GPATCH4, GPN2, GPR19, GPRASP3, GPX6, GRAMD1C, GTF3C3, GTF3C6, GTSF1L, HAPSTR1, HDHD3, HHLA1, HMGN4, HMGXB3, HPDL, IQCC, ISG20L2, ISM2, KIAA1671, KIR2DS4, KLHL17, KNDC1, KPRP, KRABD3, KRT27, KRT32, KTI12, LAGE3, LCN15, LCNL1, LHFPL2, LIX1L, LPCAT4, LRCH3, LRIT1, LRRC2, LRRC42, LRRC70, LRRIQ1, LRTM2, LSM14B, LY6G5B, LYG1, LYSMD2, MACIR, MAGEB10, MAGEB18, MAGEB3, MAGEB6, MAGEE2, MANBAL, MAP7D1, MED10, MED11, MIX23, MOSPD1, MRPL33, MRPL9, MRPS31, MS4A15, MTMR10, MYADML2, MYL10, N4BP2L1, N4BP3, NBPF1, NBPF4, NBPF6, NHSL3, NKAIN1, NKPD1, NLRP8, NOL10, NPEPL1, NRIP2, NRIP3, NT5DC3, OCEL1, OR10A7, OR10H4, OR10H5, OR10J1, OR10X1, OR11A1, OR11H4, OR11L1, OR12D2, OR13C8, OR13H1, OR14J1, OR1I1, OR2M3, OR2M7, OR2V2, OR3A1, OR4C3, OR4E2, OR4X1, OR51B6, OR51G2, OR52A1, OR52B6, OR52E2, OR52E6, OR52I1, OR52J3, OR52K2, OR52M1, OR52N2, OR56A1, OR5AP2, OR5H1, OR5H14, OR5M10, OR5T2, OR6C3, OR6M1, OR7A17, OR7A5, OR7C1, OR8A1, OR8B2, OR8D1, OR8H2, OTOS, PACC1, PATE3, PCDHGA5, PCDHGB2, PDZD9, PDZRN4, PFN4, PIGS, PIGX, PLBD1, PLGLB2, PNPLA7, POGK, POLR1F, POM121L12, POMZP3, POTEA, POTEH, PPIAL4G, PPIL6, PRAMEF18, PRAMEF20, PRELID2, PRPS1L1, PRR18, PRSS37, PSKH2, PTPDC1, PUS7L, PUSL1, PXT1, QSER1, QTGAL, R3HDM2, RAB42, RALGPS2, RANBP3L, RASGEF1A, RBMXL3, RBMY1E, RFESD, RFPL4B, RHOXF2B, RNFT2, RPUSD3, RRM2, RRP15, RSAD1, RUMY2, RUMY4, SAC3D1, SAGE1, SAMD1, SAMD13, SAMD5, SANBR, SATL1, SBK2, SCML4, SCRN2, SCRT2, SEC31B, SECISBP2L, SERHL2, SFT2D1, SH2D5, SIRAL1, SLC10A6, SLC17A2, SLC22A10, SLC22A15, SLC22A25, SLC25A30, SLC2A7, SLC35E3, SLC35E4, SLC35F4, SLC38A6, SLC41A3, SLC46A2, SLC61A1, SLC7A6OS, SLC9D1, SNN, SNX31, SPACDR, SPANXN3, SPATA1, SPATA9, SPATS2, SPDYE4, SPINK13, SPRING1, SPRR2D, SPRR2F, SRL, SRRD, SSX7, ST8SIA5, TBC1D13, TBC1D28, TDRD5, TEKTL1, TEX10, TEX13B, TEX55, TGIF2LY, TGM7, THAP8, TIGD4, TIGD5, TIMCC, TLCD1, TLCD4, TM4SF19, TMC7, TMEM106C, TMEM132E, TMEM164, TMEM185A, TMEM185B, TMEM192, TMEM217, TMEM218, TMEM220, TMEM39B, TMEM44, TMEM54, TMEM65, TMEM69, TMEM71, TMEM81, TMPRSS7, TOMM5, TPPP2, TRIM49, TRIM60, TRIML1, TRNP1, TSEN34, TSPY2, TSPY3, TSPY4, TTC16, TTC28, TTC39A, TTLL1, TUBAL3, UNKL, UQCRHL, VCF1, VMA21, VSIG10, VSTM2L, VWA3B, WDR38, WDR53, WDR55, WDSUB1, WFDC3, WFDC6, WFDC9, XAGE5, XKR7, YJEFN3, ZAR1L, ZBED5, ZBTB8B, ZC3H6, ZCCHC13, ZCCHC24, ZDHHC18, ZIM3, ZMYM1, ZMYND19, ZNF140, ZNF17, ZNF18, ZNF181, ZNF248, ZNF276, ZNF28, ZNF280A, ZNF280C, ZNF320, ZNF343, ZNF391, ZNF394, ZNF441, ZNF485, ZNF486, ZNF488, ZNF492, ZNF544, ZNF546, ZNF559, ZNF581, ZNF600, ZNF605, ZNF630, ZNF691, ZNF709, ZNF75D, ZNF761, ZNF765, ZNF790, ZNF792, ZNF831, ZNF878, ZNF883, ZSWIM5
Column: pone.0296029.s014.xlsx-OS-Liver_hepatocellularCarci-Gene

Genes (450): ABTB2, ACCSL, ACOXL, ADAM21, ADAM32, AKNAD1, ANKDD1A, ANKRD29, ANKRD44, ANP32D, APCDD1L, ARID3C, ASB14, ASCL4, ATAD3C, ATF7IP2, ATP13A4, ATP1B4, ATP8B3, BAHCC1, BEND5, BEX5, BRD10, C10orf105, C11orf16, C11orf21, C11orf24, C11orf71, C12orf43, C12orf76, C14orf132, C16orf54, C16orf86, C17orf58, C18orf21, C19orf18, C1QL1, C1QL2, C1QTNF7, C1orf210, C20orf141, C20orf144, C20orf96, C22orf31, C2orf78, C2orf80, C3orf62, C5orf58, C7orf25, C8orf74, C8orf76, CALHM2, CC2D2B, CCDC121, CCDC137, CCDC152, CCDC154, CCDC159, CCDC30, CCDC51, CCDC69, CCDC81, CCDC90B, CD164L2, CEACAM21, CFAP95, CGB2, CLEC18B, CLMB, CLUL1, CNNM1, CNPY1, CNST, CREG2, CST9L, CTXN2, CWC25, CXorf66, CYB561D1, CYRIA, DCAKD, DCP1B, DDX55, DHRS7C, DHRSX, DIP2B, DNAJC18, DNLZ, DNTTIP2, DPY19L4, DRC11, DYNLT5, DYTN, ECHDC2, ECM2, EID3, EIF1AD, EIF5AL1, EPM2AIP1, FAM117A, FAM131C, FAM169A, FAM174B, FAM184A, FAM53B, FAM76A, FAM78A, FAM89A, FAM9B, FASTKD5, FBXL18, FBXO16, FBXO46, FBXO48, FGD2, FIGNL2, FIRRM, FITM1, FRMD8, FRRS1, GJA10, GLB1L, GLB1L3, GOLGA6D, GOLGA6L6, GOLGA8A, GPR153, GPR21, GPRASP3, GREB1L, GTF3C6, HEATR5B, HEPN1, HERPUD2, HES2, HHIPL2, HSBP1L1, IER5L, IGFL1, IGSF9B, INTS7, INTS8, IQCE, JRKL, KANK3, KCP, KCTD3, KIAA0408, KLHDC7A, KLHL10, KLHL26, KLHL32, KLHL8, KLRG2, KRABD2, LCE3E, LCE5A, LCN10, LCNL1, LIX1L, LPCAT4, LRFN3, LRRC10B, LRRC27, LRRC36, LRRC37A3, LRRC37B, LRRC42, LRRC43, LRRC58, LRRC66, LSM14B, LY6G5B, LYPD5, MAGEB18, MAMDC2, MATCAP2, MEGF6, MEGF9, METTL8, METTL9, MICAL2, MIX23, MLLT6, MRPL15, MRPL17, MRPL22, MRPL32, MRPS10, MRPS17, MRPS24, MRPS35, MUC2, MUSTN1, MYOZ3, N4BP2L1, N4BP3, NBPF1, NHSL2, NIBAN3, NICN1, NKAIN1, NLRP13, NOAZFP, NOL10, NOP16, NRIP2, NRN1L, NUP210L, NUP62CL, NWD1, NXNL2, NXPH3, OR10A5, OR10H5, OR10J1, OR14A16, OR1F1, OR1L3, OR1L4, OR1L8, OR1S2, OR2A12, OR2L2, OR2T33, OR4A15, OR4D9, OR4F5, OR4N5, OR51L1, OR51T1, OR52B2, OR52E2, OR52I2, OR52R1, OR56A1, OR56B1, OR5AS1, OR5W2, OR6M1, OR6V1, OR8B2, OR8H1, ORMDL2, PABIR3, PAQR4, PAQR9, PATE4, PCDHAC1, PCDHB2, PCDHB8, PCDHGC5, PDIK1L, PDZD9, PDZRN4, PKHD1L1, PLA2G12B, PLBD1, PLEKHH1, PLEKHO2, PNPLA7, POGLUT3, POLR1F, PPIAL4C, PPIAL4D, PRAMEF11, PRCD, PRICKLE4, PWWP2A, QNG1, R3HDM1, RAD21L1, RAI2, RALGPS2, RANBP3L, RASL11A, RBM42, RCOR3, RFPL4B, RFX8, RGPD5, RIMKLA, RLF, RLIG1, RNASE10, RNF130, RNF166, RNF175, RPF1, RPS6KL1, RUMY2, RUMY4, SAAL1, SASH3, SCML4, SEC31B, SEC61A2, SH2D5, SHE, SHISA4, SIAH3, SLC12A9, SLC22A10, SLC26A11, SLC35E3, SLC35F1, SLC45A4, SLFNL1, SMTNL2, SNN, SNX30, SPATS2, SPNS3, SRL, SSBP4, SUSD3, SYNGR4, SYT15, TASL, TBC1D17, TBC1D19, TBC1D21, TCEANC, TDRD6, TEX10, TEX28, THAP10, TIMCC, TM4SF19, TM6SF1, TMC3, TMEM125, TMEM130, TMEM132C, TMEM151B, TMEM170B, TMEM171, TMEM185B, TMEM207, TMEM215, TMEM50B, TMEM52, TMEM64, TMEM65, TMEM86A, TMEM87B, TMEM9B, TMPRSS11F, TMTC3, TOMM5, TPD52L3, TPPP2, TSC22D2, TSPAN11, TSPYL4, TSTD2, TTC16, TTC24, TTC28, TTC31, TTLL2, TTLL9, TUBAL3, UBTD1, USP54, VCF2, VPS13D, VSIG10L, WDR47, WDR64, WDR86, WFDC3, WFDC8, YIPF7, YPEL4, ZBTB26, ZBTB34, ZBTB43, ZBTB45, ZBTB49, ZCCHC18, ZCCHC24, ZCCHC9, ZFP2, ZFP3, ZFP92, ZMYND15, ZNF100, ZNF101, ZNF114, ZNF136, ZNF14, ZNF19, ZNF20, ZNF248, ZNF25, ZNF253, ZNF254, ZNF275, ZNF287, ZNF333, ZNF347, ZNF354C, ZNF391, ZNF43, ZNF438, ZNF441, ZNF442, ZNF445, ZNF483, ZNF488, ZNF490, ZNF493, ZNF500, ZNF501, ZNF506, ZNF510, ZNF546, ZNF554, ZNF555, ZNF557, ZNF563, ZNF564, ZNF574, ZNF586, ZNF625, ZNF641, ZNF660, ZNF684, ZNF688, ZNF697, ZNF70, ZNF704, ZNF708, ZNF709, ZNF727, ZNF737, ZNF738, ZNF75D, ZNF763, ZNF778, ZNF785, ZNF791, ZNF80, ZNF821, ZNF831, ZNF835, ZNF860, ZNF879, ZNG1B
Column: pone.0296029.s014.xlsx-OS-Lung_adenocarcinoma-Gene

Genes (151): ADAM32, ANKMY2, ANP32D, APCDD1L, ARHGEF33, ARL17A, ASB1, C15orf61, C16orf46, C20orf202, C2orf42, C2orf69, C6orf62, C9orf50, CALHM2, CCDC38, CCDC51, CEP15, CFAP263, CLDN20, CRYGN, CT45A3, DCST2, DIPK1C, DMRTB1, DNAAF9, FAM178B, FAM32A, FAM43A, FAM47A, FAM9A, FSAF1, FSD1L, GAGE1, GAGE10, GAGE12J, GAGE13, GAGE2A, GAGE2D, GLIPR1L1, GPR20, GRAPL, HHIPL2, HIGD2B, HNRNPA1L2, HRCT1, IER5L, IGSF21, IL40, KBTBD11, KBTBD6, KIAA0408, KIF12, KLHDC7A, KLRG2, LAGE3, LANCL3, LONRF3, LUZP2, LYPD6B, MAB21L4, MBLAC1, MICAL2, MORN4, MRPL51, MTRES1, NBPF15, NOPCHAP1, NUDT19, OR10H5, OR10J5, OR10P1, OR11H1, OR4C12, OR4F6, OR4S1, OR56A1, OR5L2, OR6C4, OR6F1, OR7A5, OR7G2, OR8B8, OR8H1, PCDHA13, PCDHA2, PCDHA3, PCDHB10, PCDHGA12, PCDHGC5, PCYOX1L, PGAP6, PHGR1, PIRT, PM20D1, PNLIPRP3, POTEC, PRPF38B, PRPS1L1, PRR3, PSMG4, RALGAPA2, RFPL2, RNASE11, SEPHS2, SH2D4B, SH2D7, SH3TC1, SLC17A2, SLC25A30, SLC36A3, SLC9D1, SLFN13, SPANXN3, SPRING1, SPRYD4, SPTY2D1, SS18L2, SSX5, TCEAL4, TFAP2D, THUMPD2, TIGD3, TIMCC, TMC4, TMED5, TMEM215, TMEM217, TMEM92, TOMM20L, TRAPPC14, TRIM61, TTC28, TTPAL, VCF2, VCY, VMAC, ZCCHC24, ZNF280C, ZNF394, ZNF429, ZNF57, ZNF576, ZNF578, ZNF704, ZNF800, ZNF808, ZNF813, ZNF860, ZNF880, ZSCAN20
Column: pone.0296029.s014.xlsx-OS-Lung_squamous_CellCarci-Gene

Genes (204): ADAT3, AHDC1, AMIGO3, AQP12B, ARHGAP23, ARHGEF38, ARK2C, ASNSD1, BSDC1, C17orf67, C17orf78, C19orf47, C1orf115, C2orf15, C5orf34, C5orf47, C7orf57, CATSPERB, CCDC107, CCDC137, CCDC158, CCDC160, CCDC30, CDKL4, CFAP144, CFAP276, CFAP90, CIMIP2B, CIMIP2C, CIMIP5, CIROZ, CLDN20, CLEC2L, CTXN1, CWF19L2, CYRIA, DALRD3, DBNDD1, DNAAF8, DNAH9, DNAI4, DNAI7, DPM3, DRC11, DTWD2, DYDC2, EFCAB10, EFCAB7, EIF3CL, EOLA2, ESPNL, FAM174B, FAM174C, FAM199X, FBXO16, FHIP1A, FILIP1, FOXD4L6, FRMD1, GAGE1, GAL3ST4, GARNL3, GPATCH8, GPR137C, GRAPL, HEATR4, HS6ST3, IFFO2, IGFL4, INTS7, IQCF1, IQCK, IQUB, ISOC1, JRKL, KCTD18, KHNYN, LRRC45, LRRIQ1, LYSMD1, MAGEB16, MATCAP2, MDH1B, METTL8, METTL9, MFSD11, MRPL30, MRPL33, MRPL34, MRPL55, MRPS15, MRPS24, MS4A6E, MXRA7, MXRA8, N4BP3, NBPF10, NEBL, NEURL1B, NHLRC4, NPEPL1, NSMCE1, OBP2B, OGFOD2, OR12D2, OR51B2, OR52R1, OR8A1, OR8D1, OST4, PAN3, PCDHB6, PCDHB8, PCDHGA12, PEX39, PFN4, PGBDF, PHTF1, PHYHIPL, PIH1D2, PPM1J, PRAMEF11, PSME3IP1, PUS7L, QRICH1, RAB42, RALGAPA2, RBM12B, RDH14, RFX8, RHBDL1, RNF175, RPF1, RPL26L1, RSPH10B2, RWDD2A, SAMD13, SAMD5, SFMBT2, SH2D7, SLC33A2, SLC38A10, SLC44A5, SLC46A2, SNAPC2, SNX22, SNX30, SPATA1, SPATA2L, SPATS2, SPEF1, SPEF2, SPINK13, SPRR2G, SRL, SRRD, SSX3, SUSD5, TBC1D3G, TEX261, THNSL1, TIGD5, TLCD1, TM6SF1, TMEM116, TMEM177, TMEM190, TMEM44, TMEM53, TOMM5, TRAPPC5, TRIML1, TSTD2, TTC21A, TTC36, TTLL1, VCF1, VWA3B, WDR24, WDR38, WDR90, XKR9, XTBD1, YRDC, ZBED11, ZBTB43, ZBTB8B, ZCCHC3, ZDHHC18, ZMYM5, ZNF140, ZNF232, ZNF234, ZNF32, ZNF487, ZNF510, ZNF517, ZNF560, ZNF624, ZNF688, ZNF717, ZNF780A, ZNF837, ZSCAN29
Column: pone.0296029.s014.xlsx-OS-Ovarian_SerousCystadenocarci-Gene

Genes (613): AARSD1, ABHD1, ABHD15, ABHD8, ABLIM2, ACBD4, ACTR3C, ADISSP, AGAP4, AGAP6, AHDC1, ANKIB1, ANKRD13B, ANKRD16, ANKRD24, ANKRD39, ANKRD40, ANKRD50, ANKRD7, APCDD1L, APOBEC4, ARHGAP23, ARHGAP42, ARHGEF37, ARHGEF38, ARMC2, ASPHD1, ATRNL1, ATXN7L2, BAHCC1, BEND5, BTBD17, C10orf53, C10orf88, C11orf16, C11orf86, C14orf119, C14orf132, C16orf86, C17orf100, C17orf107, C19orf25, C19orf44, C19orf73, C1QL1, C1QL2, C1QTNF8, C1orf122, C1orf50, C20orf96, C21orf58, C22orf42, C2orf15, C2orf42, C2orf66, C2orf78, C2orf81, C3orf62, C4orf36, C5orf22, C6orf118, C6orf132, C6orf15, C6orf163, C6orf62, C8orf48, C9orf43, C9orf50, CACNG7, CALHM3, CAPSL, CASKIN1, CASKIN2, CCDC106, CCDC116, CCDC12, CCDC122, CCDC142, CCDC157, CCDC159, CCDC24, CCDC28A, CCDC30, CCDC38, CCDC57, CCDC74B, CCDC90B, CCDC97, CDRT4, CFAP107, CFAP144, CFAP184, CFAP276, CFAP90, CFC1B, CGB2, CIMAP1C, CIMIP2A, CIMIP6, CLMB, CLRN2, COL28A1, COMMD2, CORO2B, CPO, CRIP3, CSNK1A1L, CT47B1, CTRB2, CTXN2, CWF19L2, CWH43, CXorf38, CXorf58, CXorf66, CYB561D1, CYB5D1, DBNDD2, DCAKD, DCHS2, DCTN6, DDX51, DDX60L, DEFB132, DHRS13, DIP2B, DIPK1B, DNAAF8, DNAAF9, DNAH17, DNAH6, DNAH9, DNAI3, DNAI4, DNAI7, DNAJC18, DNHD1, DNTTIP2, DPM3, DRC2, DTWD1, DYNLT2, EFCAB6, EID2B, EID3, EIF5AL1, EML5, ENDOD1, ENTHD1, FABP12, FAHD2B, FAM117A, FAM131C, FAM13C, FAM169A, FAM174A, FAM181B, FAM184A, FAM184B, FAM186A, FAM193A, FAM193B, FAM199X, FAM47C, FAM53B, FBLL1, FBRSL1, FBXL18, FBXO27, FBXO36, FCF1, FCHSD1, FHIP1A, FIGNL2, FIMP1, FIZ1, FNDC7, FOXD4L1, FOXD4L6, FRRS1, FRYL, FSTL4, GARIN1A, GARIN1B, GARNL3, GDAP1L1, GFOD2, GKAP1, GLIPR1L1, GOLGA6L10, GPBP1L1, GPR150, GPR157, GPR179, GREB1L, GTPBP8, H1-6, H2AC6, H2BC17, H2BC18, HBM, HDIP1, HES2, HMGN4, HPDL, HS6ST3, HSBP1L1, HYCC2, ICA1L, IGFL1, IGFL3, INTS15, IQCC, IQCE, IRF2BP1, IRGQ, KANK3, KCTD14, KCTD19, KCTD2, KCTD3, KIAA0513, KIAA0753, KLHDC4, KLHL32, KNCN, KNDC1, KPRP, KRABD2, KRABD3, KTI12, LCE1E, LCE2C, LCE3E, LCN12, LDAF1, LDLRAD1, LENG1, LHFPL1, LHFPL4, LINGO3, LINGO4, LONRF2, LONRF3, LPCAT4, LRCH2, LRGUK, LRIT2, LRRC10B, LRRC14, LRRC24, LRRC37A3, LRRC37B, LRRC43, LRRC46, LRRC49, LRRC56, LRRC57, LRRC58, LUZP2, LY6G5B, LY6G5C, LYPD2, LYRM2, LYSMD2, MAB21L4, MACF1, MANEAL, MAP6D1, MAP7D2, MATCAP1, MBLAC1, MED12L, MEGF6, MICAL2, MIX23, MLLT6, MORN4, MORN5, MRPS10, MRPS26, MRPS31, MTMR11, MYADML2, NACAD, NBPF15, NBPF3, NEBL, NEURL4, NICN1, NIPAL2, NKAIN1, NKAIN3, NRIP2, NRIP3, NRN1L, NTN5, NXPH3, ODAD4, OR10J5, OR10S1, OR11A1, OR13C2, OR1F1, OR1L8, OR2B3, OR2L13, OR2T4, OR2T8, OR4D11, OR4F21, OR51B2, OR51F2, OR5AP2, OR5C1, OR6B1, OR6C1, OR6C70, OR6X1, OR8B2, OR8G5, PAGE3, PCDHA2, PCDHA4, PCP2, PCYOX1L, PGBD5, PHLDB3, PLAC8L1, PLBD1, PNPLA7, POFUT3, PPIAL4C, PPIL6, PPP1R12C, PPP1R16A, PPP1R3E, PPP4R4, PRAMEF12, PRR18, PRR3, PRRC1, PRRT3, PRRT4, QRICH2, QSER1, R3HCC1, RAI2, RASGEF1C, RBM27, RBM41, RBM43, RBM4B, RBMXL1, RETSAT, RFPL1, RFPL2, RFPL4A, RFX7, RGL3, RIMBP2, RIMBP3C, RIMOC1, RNF166, RNF175, RNFT2, RPF1, RPRML, RPS6KL1, RSAD1, RSPH3, RTBDN, RUMY2, RUMY4, RUNDC3A, RWDD2A, SAMD11, SBK2, SCML4, SCRN2, SCRT2, SDK2, SEC11C, SEC61A2, SEL1L2, SERF1A, SERHL2, SERP2, SERPINA11, SERTAD4, SEZ6, SFI1, SFTA2, SFXN5, SIAH3, SIRAL2, SLC22A10, SLC25A34, SLC25A35, SLC25A40, SLC25A44, SLC25A45, SLC26A11, SLC35A5, SLC35E4, SLC38A11, SLC38A12, SLC45A1, SLC6A16, SNN, SNRNP35, SPATA31G1, SPEF1, SPEF2, SPINK13, SPINK2, SPINT4, SPRR2F, SPRR4, SPTY2D1, SRRM3, SSBP4, ST8SIA5, STK11IP, STX19, SYNGR4, TAF1D, TAF6L, TATDN3, TBC1D13, TBC1D17, TCEAL2, TCEAL5, TCEAL6, TCEANC, TDRD6, TEKTIP1, THAP10, TIGD2, TIGD3, TIGD6, TLCD3B, TMC3, TMC7, TMCC2, TMCO5A, TMED4, TMED8, TMEM116, TMEM121, TMEM139, TMEM145, TMEM150C, TMEM151A, TMEM151B, TMEM170B, TMEM179, TMEM184C, TMEM203, TMEM232, TMEM41A, TMEM61, TMEM63C, TMEM80, TMEM87A, TMEM91, TMPPE, TRAM1L1, TRAPPC14, TRIM67, TSGA13, TSNAXIP1, TSPAN19, TTC21A, TTC29, TTC32, TTC9B, TTLL11, TTLL6, TTLL9, UBE2NL, UEVLD, UFSP1, USP54, VCF1, VSTM2B, VWA3B, VWA5B2, WDR17, WDR25, WDR49, WDR59, WDR88, WFDC3, WSCD1, YIPF6, YJEFN3, ZBBX, ZBED11, ZBED2, ZBTB44, ZBTB49, ZBTB8A, ZCCHC18, ZCCHC3, ZDHHC1, ZDHHC22, ZFP3, ZFP41, ZFP92, ZGLP1, ZKSCAN2, ZMAT1, ZNF114, ZNF121, ZNF140, ZNF142, ZNF155, ZNF157, ZNF17, ZNF18, ZNF212, ZNF222, ZNF226, ZNF227, ZNF232, ZNF233, ZNF235, ZNF248, ZNF25, ZNF264, ZNF286A, ZNF287, ZNF30, ZNF319, ZNF32, ZNF324, ZNF324B, ZNF329, ZNF337, ZNF345, ZNF404, ZNF419, ZNF425, ZNF428, ZNF441, ZNF446, ZNF45, ZNF454, ZNF467, ZNF470, ZNF48, ZNF488, ZNF490, ZNF491, ZNF500, ZNF517, ZNF527, ZNF529, ZNF532, ZNF541, ZNF546, ZNF547, ZNF549, ZNF554, ZNF557, ZNF564, ZNF566, ZNF584, ZNF594, ZNF596, ZNF606, ZNF609, ZNF619, ZNF620, ZNF623, ZNF625, ZNF654, ZNF672, ZNF674, ZNF679, ZNF688, ZNF696, ZNF709, ZNF732, ZNF747, ZNF763, ZNF764, ZNF771, ZNF773, ZNF775, ZNF780B, ZNF784, ZNF785, ZNF786, ZNF789, ZNF814, ZNF821, ZNF830, ZNF835, ZNF836, ZNF837, ZNF839, ZNF853, ZNF862, ZNF879, ZNG1F, ZSCAN12, ZSCAN18, ZSCAN22, ZSCAN5A, ZSWIM1, ZZEF1
Column: pone.0296029.s014.xlsx-OS-Pancreatic_Adenocarcinoma-Gene

Paper: PMC10732413 (part 5 of 6)
